Paper: PMC3239371
Gene lists read by software from the paper's tables and supplementary files (Rummagene). Names were converted to human gene symbols, whatever the organism studied; row order is not kept.

Column: ar3440-S1.PDF-1-Unnamed_1
Caption: The FLS lysates were labeled with iTRAQ reagents; isobaric tag **1**  Additional file 1Supplementary Table 1. IL-1β-induced proteins suppressed in the presence of IDR peptide, IDR-1002. Human fibroblast-like synoviocytes (FLS) were stimulated with IL-1β (10 ng/ml) in the presence and absence of IDR-1002 for 24 hours. The peptide was added 45 minutes before cytokine stimulation. The cell lysates were processed for iTRAQ labelling by using three different isobaric tags. Three independent LC-MS/MS runs were performed on iTRAQ-labelled samples from three independent donors. Protein candidates were selected only if they were detected in at least two of the three independent biologic experiments. Eleven proteins induced by IL-1β were found to be suppressed by IDR-1002 between 20% and 60%. Supplementary Table 2. Computational network-based analysis by using InnateDB biomolecular network database. IL-1β-induced protein candidates that were found to be suppressed between 20% and 60% by IDR-1002 (11 proteins) were submitted to InnateDB biomolecular interaction database [57]. This database was used to identify direct interactions between the selected 11 protein candidates and any known immunity-related proteins. The identified interactions are summarized, and the members of NF-κB and JNK pathways, and association of HNF-transcription factor, are indicated in bold in this table  Click here for file
Genes (6): ADSS2 AKR1C3 APP KYNU NPEPL1 RPL27A
